Gene lists read by software from the paper's tables and supplementary files (Rummagene). Names were converted to human gene symbols, whatever the organism studied; row order is not kept.

Genes (9): AAR2, GTF3C1, ILK, NCSTN, PSME1, RPL12, SPAG7, SPSB3, TP53BP1
Column: 12859_2017_1992_MOESM6_ESM.xlsx-Rank_Diff1-Unnamed_1
Caption: largest rank differences in both directions in Figs. 2 and 3 and Additional file **6**  Rank difference analysis. This file contains information of most differently ranked significant genes between super-delta and quantile normalization. (XLSX 852 kb)

Genes (803): AAMDC, AAR2, ABCA2, ABCC5, ABHD14A, ABHD2, ABI1, ACAA1, ACAA2, ACP1, ACTB, ACTMAP, ACTR2, ACTR3, ADH5, AFTPH, AGFG1, AGO2, AGT, AKR7A3, ALAD, ALDH3A2, AMBRA1, AMD1, ANG, ANGEL2, ANKRA2, ANP32B, ANP32E, ANXA9, AP1B1, AP1M2, APBB2, AREG, ARF3, ARHGEF12, ARMC8, ARPC1A, ASAH1, ASAP1, ASF1A, ASPM, ASTN2, ATAD2, ATF1, ATF6, ATG2A, ATG3, ATG5, ATP10A, ATP5F1C, ATP5MC3, ATP6V1B1, ATP7A, ATP7B, ATP9B, AUH, AURKA, B4GALT7, B9D1, BAG5, BCAR3, BCKDHB, BCL3, BHLHE40, BIRC5, BLOC1S1, BMERB1, BNIP3, BOP1, BSDC1, BTBD1, BTD, BTG2, BTRC, BUB1, BUB1B, C6orf62, C8orf33, CA12, CAAP1, CAB39L, CACYBP, CALB2, CALCOCO2, CALM2, CARD10, CASP8AP2, CAST, CCNA2, CCNB1, CCNB2, CCNC, CCND1, CCNE2, CCNH, CCPG1, CD46, CDC123, CDC20, CDC25A, CDC45, CDCA3, CDK1, CDK16, CDK4, CDKN1A, CDKN2C, CDKN3, CDT1, CEBPZ, CELSR1, CELSR2, CENPA, CENPF, CENPN, CENPU, CEP55, CERS4, CES2, CFAP20, CFLAR, CHAT, CHCHD3, CHRD, CIAO3, CIRBP, CKS1B, CKS2, CLASP2, CLCN6, CLIC4, CLN5, CMC2, CNBP, COASY, COG2, COMP, COPZ1, COQ4, COQ6, COQ7, CORO1C, COX5B, COX7A2L, CPB1, CPT2, CRELD1, CRYL1, CSAD, CSE1L, CSNK2B, CSRP2, CTDSP1, CTDSP2, CTNND1, CTPS1, CTSF, CUL7, CXCR4, CYB561D2, CYP20A1, CYP21A2, CYP4B1, DALRD3, DBF4, DBI, DCAF11, DCAF8, DCP1A, DCTN2, DDRGK1, DEAF1, DEK, DELE1, DENND4C, DEPDC1, DERL1, DESI2, DGLUCY, DHRS1, DHRS12, DHX9, DKC1, DLGAP5, DMAC2, DMAC2L, DMXL1, DNAJC12, DNAJC16, DOLK, DPM1, DPYSL2, DSCC1, DUSP3, DYNC2I1, DYNC2LI1, E2F3, ECE1, EEIG1, EGLN2, EHBP1, EIF1AX, EIF4B, EIF4E2, EIF4EBP1, EIF4H, EIF6, ELAPOR1, EMC1, ENO1, ENPP4, ENY2, EPHX2, EPN2, ERBB3, ERBB4, ESPL1, ESR1, EVA1B, EXOSC4, EZH2, FAAH, FAF1, FAM174B, FAM234B, FAM50B, FAN1, FBL, FBXL12, FBXL5, FBXO11, FBXO5, FEM1B, FEN1, FHIP2B, FLNB, FN3KRP, FOXA1, FOXM1, FRMD4B, FYCO1, FZD2, G6PC3, GABARAPL1, GAPDH, GAR1, GATA3, GATAD1, GDF15, GDI2, GGH, GIGYF2, GINS1, GLRX2, GLRX3, GLT8D1, GMNN, GNAI3, GOLGA1, GOLGB1, GOLPH3L, GORASP1, GPATCH2, GPN1, GPRC5B, GPSM2, GRK4, GRN, GSTZ1, GTF2F1, GTF3C1, GTF3C2, GTPBP4, GTSE1, H2AX, H2AZ1, HAUS7, HCFC1R1, HDAC2, HEMK1, HFE, HGD, HHAT, HIF1A, HJURP, HMCES, HMGB2, HMGCL, HNRNPAB, HNRNPD, HOOK2, HPN, HPRT1, HPS4, HS2ST1, HSD17B8, HSDL2, HSPA14, HTT, ICA1, IDUA, IFT38, IFT46, IFT88, IGF1R, IGFBP4, IL20RA, IL6ST, ILF2, ILK, INTS11, IRF6, IRS1, ITGB1, ITGB1BP1, ITGB5, ITPR1, IVD, IVNS1ABP, JADE2, JARID2, JMJD6, JPT1, JUND, KAT6B, KAT8, KCMF1, KCTD3, KDM4B, KHNYN, KIAA0040, KIF11, KIF15, KIF20A, KIF2A, KIF2C, KIF4A, KIZ, KLC2, KLHDC3, KLHL26, KPNA2, LAMB2, LAMP2, LAPTM4B, LARP4, LCMT2, LDLR, LDLRAD4, LEMD3, LETMD1, LMF1, LMNB1, LMO4, LOXL1, LRP2, LRPPRC, LRRC8B, LRRFIP1, LSM2, LZTFL1, MACIR, MAD2L1, MAGOH, MAN1B1, MAN2B2, MAP7, MAPK13, MAPKAPK2, MAPRE1, MAPT, MARCKS, MAST4, MBD4, MCAM, MCCC2, MCM10, MCM2, MCM3, MCM3AP, MCM4, MCM5, MCM6, MCM7, MCUR1, MDH1, ME1, MED13L, MELK, METTL25B, MGRN1, MICAL1, MINDY1, MIS18A, MKI67, MKNK2, MLLT3, MLPH, MMD, MOB4, MPC2, MPG, MRPL13, MRPL3, MRPL9, MRPS14, MRPS30, MRPS33, MRTFB, MSH2, MSH6, MSN, MTCH2, MTCL1, MTERF4, MTF2, MTHFD2, MTPAP, MTUS1, MVP, MXD4, MYDGF, MYL5, MYO6, MZF1, NAA50, NAA60, NADSYN1, NAGPA, NARF, NASP, NAT1, NBL1, NBR1, NCAPD3, NCAPG, NCAPG2, NCK1, NCK2, NCSTN, NDRG3, NDST1, NDUFB11, NECTIN2, NEDD4L, NENF, NFATC4, NFE2L1, NFIB, NINJ1, NME3, NME5, NOL7, NOP16, NPEPPS, NR2F6, NR4A2, NSD2, NT5DC2, NUDT2, NUDT3, NUMA1, NUP153, NUP205, NUP85, NUP93, NUSAP1, NXN, OCEL1, OCLN, ODC1, ORAI3, OS9, OSBPL11, P4HTM, PAFAH2, PARP3, PAWR, PBK, PBXIP1, PCLAF, PCLO, PCNA, PDE4A, PDE8B, PDGFA, PDHA1, PDHB, PDIA6, PDSS1, PEX10, PEX11A, PEX7, PFDN4, PFN1, PFN2, PGGHG, PGK1, PGM1, PGPEP1, PHGDH, PIERCE1, PIGB, PIGH, PIGQ, PIGV, PIMREG, PKIG, PLAAT2, PLAT, PLGRKT, PLS3, PNP, PNPLA4, PNPO, POLE3, POLM, POLR2A, PPA1, PPIP5K2, PPM1G, PPP1CB, PPP1R2, PPP2R5C, PPP6R2, PRC1, PRDX4, PRKAB1, PRKAG1, PRKD3, PROM1, PRPF40A, PRRC1, PRSS23, PSD3, PSEN2, PSMA7, PSME1, PSME4, PSRC1, PTDSS1, PTK2, PTMA, PTPA, PTTG1, PUF60, PUM2, PWP1, PYROXD1, QPRT, QSOX1, R3HDM2, RAB11FIP5, RAB17, RAB28, RAB31, RAB40B, RAB5C, RABEP1, RABL3, RACGAP1, RAD17, RAD21, RAD50, RALGAPA1, RALGPS1, RANBP1, RAP2A, RAP2B, RBCK1, RBKS, RBM15, RECQL, REEP1, RERE, RET, RETREG1, RETREG2, RFC2, RFC3, RFC4, RHEB, RIT1, RMI1, RNASE4, RNASET2, RNF41, ROGDI, RPA1, RPIA, RPL12, RPL13A, RPL3, RPL8, RPN1, RPS6KA2, RRM2, RSL1D1, RSU1, RTEL1, RTN2, RUSF1, RXYLT1, S100A11, S100A8, SACK1E, SAE1, SAP18, SAP30, SC5D, SCNN1A, SCO2, SEC14L2, SEC63, SEL1L, SEMA3C, SEPHS1, SERBP1, SERINC3, SERPINA1, SERPINA5, SERPINI1, SERTAD2, SH2B1, SH2D4A, SH3GLB1, SIDT1, SIL1, SIRT3, SKP2, SLC12A7, SLC1A1, SLC22A5, SLC25A20, SLC25A4, SLC25A5, SLC35E1, SLC4A7, SLC5A3, SLC67A1, SLC7A8, SMARCC2, SMC1A, SMC4, SMIM7, SMNDC1, SMPD1, SNED1, SNRNP200, SNRPA, SNRPE, SNRPG, SNX1, SNX3, SOS1, SOX11, SP1, SPAG7, SPATA20, SPATA6, SPDEF, SPPL2B, SPR, SPSB3, SPTLC2, SQLE, SRBD1, SREBF1, SRPK1, SRPRB, SRSF2, SRSF3, SRSF7, SSBP1, SSH3, STAU1, STC2, STK38, STMN1, STX18, SULF1, SULT1A1, SULT1A2, SUMO1, SUMO2, SUOX, SUSD6, SYBU, SYF2, SYNCRIP, TAF11, TAF2, TASOR, TBC1D9, TBK1, TCEA2, TCEAL1, TCTN1, TCTN3, TEX264, TF, TFIP11, TFRC, THBS1, THNSL2, TINF2, TLE3, TMBIM4, TMBIM6, TMED7, TMEM115, TMEM123, TMEM127, TMEM183A, TMEM185B, TMEM41B, TMEM62, TMEM97, TMEM9B, TMPO, TMSB10, TMSB15B, TOP2A, TOPBP1, TOR1AIP1, TOX4, TP53BP1, TPCN1, TPGS2, TPI1, TPP1, TPX2, TRA2B, TRAF5, TRIM23, TRIM24, TRMT1L, TRRAP, TSEN34, TSPAN31, TTK, TUBA1B, TUBA1C, TUBB, TUSC2, TVP23B, U2AF1, U2SURP, UBA2, UBA7, UBE2C, UBE2D3, UBE2E3, UBE2I, UBE2L3, UBE2S, UBE3A, UBE3B, UBIAD1, UBXN8, UCK2, UGGT1, UGP2, ULK2, UMPS, UNC93B1, UPF1, UQCRH, USP1, UTP14C, VAMP7, VAV3, VBP1, VPS72, VRK1, VWA5A, WAC, WDR19, WDR45B, WDR6, WHR1, WSB2, XPA, XRCC4, YBX1, YIPF1, YIPF6, YME1L1, YWHAQ, YWHAZ, YY1, ZC3H14, ZCCHC10, ZER1, ZFAND5, ZNF22, ZNF281, ZNF292, ZNF302, ZNF580, ZNF706, ZWINT
Column: 12859_2017_1992_MOESM6_ESM.xlsx-Rank_Diff1-Unnamed_2

Genes (10): AAR2, GTF3C1, ILK, NCSTN, PSME1, RPL12, RPL3, SPAG7, SPSB3, TP53BP1
Column: 12859_2017_1992_MOESM6_ESM.xlsx-Rank_Diff1-Unnamed_17; 12859_2017_1992_MOESM6_ESM.xlsx-Rank_Diff1_Annot-Gene_symbol

Genes (8): AURKA, GPAA1, HDGF, NPM1, SF3B3, SLC5A6, SNX3, TPI1
Column: 12859_2017_1992_MOESM6_ESM.xlsx-Rank_Diff2-Unnamed_1

Genes (798): ABAT, ABCF1, ABHD14A, ABI1, ACAA1, ACAA2, ACOT9, ACP1, ACSL1, ACTB, ACTR2, ACTR3, ADCY1, ADH5, ADIRF, ADM, AGFG1, AGO2, AGT, AK4, AKR7A3, ALDH3A2, AMD1, ANG, ANGEL2, ANKRA2, ANOS1, ANP32B, ANP32E, ANXA1, ANXA5, ANXA9, AP1M2, AREG, ARHGEF12, ARL4C, ARL5A, ARNT2, ARPC1A, ARPC4, ARPC5, ASAH1, ASF1A, ASPM, ASPN, ATAD2, ATF1, ATG3, ATG5, ATP5F1C, ATP5MC3, ATP5PB, ATP6V1B1, ATP7A, ATP9B, AURKA, AZGP1, BAG5, BHLHE40, BID, BIRC5, BMERB1, BNIP3, BOP1, BTBD3, BTG2, BUB1, BUB1B, C1S, C6orf62, C8orf33, CA12, CACNA1D, CACYBP, CALB2, CALM2, CAPZA1, CAST, CBFB, CBX1, CCNA2, CCNB1, CCNB1IP1, CCNB2, CCNC, CCND1, CCNE2, CCNH, CCPG1, CD24, CD99, CDC123, CDC20, CDC25A, CDC25B, CDC45, CDCA3, CDCA8, CDK1, CDK16, CDK19, CDK2AP1, CDK4, CDKN1A, CDKN2A, CDKN2C, CDKN3, CDT1, CDV3, CEBPB, CELSR1, CELSR2, CENPA, CENPE, CENPF, CENPN, CENPU, CEP55, CERS4, CFAP20, CFLAR, CHCHD3, CHD7, CHIC2, CHRD, CIRBP, CKLF, CKS1B, CKS2, CLIC4, CLTA, CMC2, CNBP, COL4A2, COMP, COQ4, CORO1C, COX5B, COX7A2L, CPB1, CPSF1, CRELD1, CSAD, CSDE1, CSE1L, CSNK2B, CSRP2, CST3, CSTB, CTNND1, CTPS1, CX3CL1, CXCR4, CYB561D2, CYB5R2, CYBRD1, CYCS, CYP4B1, DAPK1, DBF4, DBI, DCLK1, DDIT4, DDX18, DDX21, DDX39A, DDX3X, DEK, DELE1, DEPDC1, DEPP1, DERL1, DESI2, DHTKD1, DKC1, DLGAP5, DMXL1, DNAJC12, DNAJC16, DNAJC9, DONSON, DPM1, DPYSL2, DSCC1, DSP, DTL, DUT, DYNC2LI1, E2F3, EBP, ECE1, ECM1, EFS, EGLN2, EHBP1, EIF1AX, EIF4B, EIF4E, EIF4E2, EIF4EBP1, EIF4H, ELAPOR1, ELAVL1, ELF5, ELOC, EMC8, EN1, ENAH, ENO1, ENPP4, ENY2, EPHB3, EPHX2, ERBB3, ERBB4, ESPL1, ESR1, ESRP1, EVA1B, EXOSC4, EYA2, EZH2, FABP5, FABP7, FAF1, FAM174B, FAM234B, FAT1, FBL, FBXO11, FEM1B, FEN1, FHIP2B, FLNB, FN3KRP, FOXA1, FOXM1, FRY, FSCN1, FYCO1, FZD2, G0S2, G6PC3, GABRP, GALNT10, GAPDH, GAR1, GAS6, GATA3, GATAD1, GDF15, GDI2, GGH, GINS1, GJA1, GLRX2, GLRX3, GLT8D1, GMNN, GMPS, GNAI3, GOLGA1, GPAA1, GPM6B, GPN1, GPRC5B, GPSM2, GRN, GTF2F1, GTF3C2, GTPBP4, GTSE1, H2AX, H2AZ1, H2AZ2, H4C3, HADH, HAUS7, HDAC2, HDDC2, HDGF, HEBP2, HEMK1, HEXIM1, HGD, HHAT, HIF1A, HJURP, HLTF, HMCES, HMGB1, HMGB2, HMGCL, HMGN3, HNRNPAB, HNRNPD, HNRNPH3, HPN, HPRT1, HS2ST1, HSD17B10, HSPA14, HTATSF1, ICA1, ID2, IDH2, IDUA, IFT88, IGF1R, IGF2R, IGFBP4, IL20RA, IL6ST, ILF2, IMPA2, INAVA, IRS1, ISG20L2, ITGB1, ITGB1BP1, ITPR1, IVD, IVNS1ABP, JADE2, JARID2, JCHAIN, JMJD6, JPT1, JUND, KAT6B, KCMF1, KCTD3, KCTD5, KDM4B, KIAA0040, KIF11, KIF20A, KIF2A, KIF2C, KIF4A, KLF11, KLHDC3, KPNA2, KRT18, LAGE3, LAMB2, LAMP2, LAPTM4B, LBR, LDHB, LIMS1, LMNB1, LMO4, LOXL1, LPIN1, LPL, LRP2, LRPPRC, LRRC8B, LRRC8D, LSM2, LSM5, LTBP1, LZTFL1, MACIR, MAD2L1, MAGOH, MAN2B2, MAP1S, MAP4K4, MAPK13, MAPRE1, MAPT, MARCKS, MAST4, MBD4, MCAM, MCCC2, MCL1, MCM10, MCM2, MCM3, MCM4, MCM5, MCM6, MCM7, MCUB, MCUR1, MDFIC, MDH1, ME1, MED13L, MELK, METRN, METTL25B, METTL5, MICAL1, MINDY1, MIS18A, MKI67, MKNK2, MLPH, MMADHC, MMD, MMP7, MOB1A, MPC2, MPZL1, MRPL13, MRPL15, MRPL3, MRPL33, MRPL9, MRPS12, MRPS14, MRPS30, MRPS33, MSH2, MSH6, MSN, MT1X, MTCH2, MTCL1, MTERF3, MTF2, MTFR1, MTHFD2, MTPAP, MTUS1, MVP, MYBL1, MYO6, NAA15, NAA50, NADSYN1, NARF, NASP, NAT1, NCAPD3, NCAPG, NCAPG2, NCK1, NCK2, NDRG1, NDUFA6, NDUFB11, NECTIN2, NFATC4, NFIB, NFIL3, NME3, NME5, NONO, NOP16, NPDC1, NPEPPS, NPM1, NR2F6, NR4A2, NREP, NSD2, NT5DC2, NUCKS1, NUDT21, NUDT3, NUMA1, NUP153, NUP155, NUP205, NUP85, NUP93, NUSAP1, NUTF2, NXN, OAT, OCEL1, ODC1, ORAI3, OS9, P4HTM, PABPC4, PAICS, PAIP1, PAPOLA, PAPSS1, PARD3, PARP3, PAWR, PBK, PCLAF, PCLO, PCNA, PDGFA, PDHA1, PDIA6, PDSS1, PEX11A, PEX7, PFDN4, PFKP, PFN1, PFN2, PGGHG, PGK1, PGM1, PGRMC1, PHGDH, PIERCE1, PIGH, PIMREG, PIP, PKIG, PLAAT2, PLAAT4, PLAT, PLIN2, PLOD2, PLS3, PLXNA1, PMP22, PNP, PNPLA4, PNPO, POGK, POLE3, POLI, POLR2A, POLR2K, PPA1, PPIF, PPIH, PPM1G, PPP1CB, PPP1R14B, PPP1R2, PPP2R5C, PQBP1, PRC1, PRDX4, PRKAB1, PRKD3, PRKDC, PRKX, PROM1, PRPF40A, PRRC2C, PRSS23, PSD3, PSMA7, PSMB2, PSMB4, PSMD10, PSMD12, PSMD7, PSME4, PSMG1, PSRC1, PTDSS1, PTK2, PTMA, PTPA, PTTG1, PUF60, PUM2, PYROXD1, QKI, QPRT, QSOX1, R3HDM1, RAB17, RAB31, RAB40B, RABEP1, RACGAP1, RAD21, RAD50, RAD51AP1, RALA, RALGAPA1, RALGPS1, RANBP1, RAP1A, RAP2A, RAP2B, RARRES1, RB1, RBBP7, RBCK1, RBKS, RBM15, RECQL, REEP1, RET, RETREG1, RFC2, RFC3, RFC4, RHEB, RIT1, RNASE4, RNF138, ROPN1B, RPA1, RPIA, RPL13A, RPL8, RPN1, RPS27A, RRM2, RSL1D1, RSU1, RTL8A, RTN2, RUSF1, S100A11, S100A8, S100A9, SAE1, SAP18, SAP30, SAR1A, SC5D, SCNN1A, SCPEP1, SCUBE2, SDC1, SEC14L2, SEC63, SEMA3C, SEPHS1, SERBP1, SERPINA1, SERPINA5, SERPINE2, SERPINI1, SERTAD2, SF3B3, SFRP1, SH3GLB1, SH3GLB2, SIDT1, SIGIRR, SIL1, SKP2, SLBP, SLC16A1, SLC1A1, SLC22A5, SLC25A4, SLC25A5, SLC39A6, SLC4A7, SLC52A2, SLC5A3, SLC5A6, SLC67A1, SLC7A8, SMC1A, SMC4, SMNDC1, SMURF2, SMYD2, SNRNP200, SNRPA, SNRPA1, SNRPE, SNRPG, SNX3, SNX7, SOX11, SOX4, SPATA20, SPTBN1, SQLE, SREBF1, SRPK1, SRPRB, SRSF2, SRSF3, SRSF7, SSBP1, STAU1, STC2, STK38, STMN1, SULF1, SULT1A1, SUMO1, SUMO2, SYBU, SYNCRIP, TAF11, TAF2, TAGLN2, TBC1D9, TCEA2, TCEAL1, TCEAL9, TCF7L2, TCTN1, TF, TFAP2C, TFDP2, TFRC, THBS1, TMBIM4, TMC5, TMED7, TMEM115, TMEM123, TMEM14B, TMEM158, TMEM97, TMPO, TMSB10, TMSB15A, TMSB15B, TOP2A, TOPBP1, TOX4, TPGS2, TPI1, TPX2, TRA2B, TRAF5, TRIM24, TRIM37, TRIP13, TRMT1L, TSC22D2, TSEN34, TSLIG3A, TSN, TSPAN31, TSPAN6, TSPYL5, TTK, TUBA1C, TUBB, TUBB6, TVP23B, TXN, TXNDC9, TYMS, U2AF1, U2SURP, UBA2, UBA7, UBE2C, UBE2D3, UBE2E3, UBE2I, UBE2L3, UBE2S, UBXN8, UCK2, UGCG, UGP2, ULK2, UMPS, UPF3B, UQCRB, UQCRH, USP1, USP34, USP9X, UXS1, VAMP7, VAV3, VBP1, VDAC3, VEGFA, VIM, VPS72, VRK1, VWA5A, WAC, WDR45B, WDR6, WSB2, XPO1, YBX1, YME1L1, YWHAQ, YWHAZ, YY1, ZCCHC10, ZDHHC11, ZER1, ZFAND5, ZNF22, ZNF281, ZNF292, ZNF302, ZNF432, ZNF706, ZNHIT6, ZWINT
Column: 12859_2017_1992_MOESM6_ESM.xlsx-Rank_Diff2-Unnamed_2

Genes (9): AURKA, BIRC5, GPAA1, HDGF, NPM1, SF3B3, SLC5A6, SNX3, TPI1
Column: 12859_2017_1992_MOESM6_ESM.xlsx-Rank_Diff2-Unnamed_18; 12859_2017_1992_MOESM6_ESM.xlsx-Rank_Diff2_Annot-Gene_symbol

Genes (27): ACTR3, AP1M2, BMERB1, CCNB2, CDC20, CENPA, CORO1C, CRELD1, DEK, DNAJC16, GLT8D1, H2AZ1, HPN, IFT88, KIAA0040, LAPTM4B, LZTFL1, MCM2, MCM6, NME5, OCEL1, PIGH, PTTG1, SYBU, TCEAL1, TOX4, YBX1
Column: 12859_2017_1992_MOESM3_ESM.xlsx-Top30_Global-Gene_symbol
Caption: sorted each list by the absolute values of t-statistics. We then annotate the top **3**  Top 30 significant genes’ annotation. This file includes biological annotation of the 30 most significant genes, detected by each method, sorted by the magnitude of t-statistics. (XLSX 39 kb)

Genes (27): ANG, BIRC5, BMERB1, CCNA2, CDC20, CENPA, CRELD1, DEK, DELE1, DNAJC16, H2AZ1, HPN, IFT88, KIAA0040, LAPTM4B, LZTFL1, MAST4, MCM2, MCM6, NME5, OCEL1, PIGH, RBKS, SYBU, TCEAL1, ULK2, YBX1
Column: 12859_2017_1992_MOESM3_ESM.xlsx-Top30_medIQR-Gene_symbol

Genes (27): BIRC5, BMERB1, CCNA2, CDC20, CENPA, CRELD1, DEK, DELE1, DNAJC16, EZH2, H2AZ1, HPN, IFT88, KIAA0040, LAPTM4B, LZTFL1, MAST4, MCM2, MCM6, MRPS14, NME5, OCEL1, SYBU, TCEAL1, TUBB, ULK2, YBX1
Column: 12859_2017_1992_MOESM3_ESM.xlsx-Top30_Quantile-Gene_symbol

Genes (28): ACTR3, AP1M2, BIRC5, BMERB1, CCNA2, CCNB2, CDC20, CENPA, DNAJC16, EZH2, H2AZ1, HPN, IFT88, KIAA0040, LAPTM4B, MAST4, MCM2, MCM6, MKI67, NCAPD3, NME5, OCEL1, RPL12, SYBU, TCEAL1, TPX2, ULK2, YBX1
Column: 12859_2017_1992_MOESM3_ESM.xlsx-Top30_Cyclicloess-Gene_symbol

Genes (27): ACTR3, BIRC5, BMERB1, CCNB2, CDC20, CENPA, CKS2, CORO1C, CPB1, DEK, EZH2, H2AZ1, IFT88, KPNA2, LAPTM4B, LZTFL1, MCM2, MCM6, NAT1, PTTG1, RRM2, SKP2, SLC1A1, SYBU, TTK, USP1, YBX1
Column: 12859_2017_1992_MOESM3_ESM.xlsx-Top30_Superdelta-Gene_symbol

Genes (27): ADGRG1, CAPN9, CPD, CSNK2A1, EMD, ERCC3, ERCC6L, GIN1, MGAT1, NFATC3, PCCB, PMPCB, PPP1R15A, PSMD1, RGS3, RNF41, RPL17, SH3GLB1, SHLD2, SMARCA5, ST6GAL1, TBC1D4, TERF2, TMEM121, UBAP2L, WASHC3, ZC3HAV1
Column: 12859_2017_1992_MOESM3_ESM.xlsx-Top30_Superdelta-Pairing_gene_symbol

Genes (670): AARS1, ABCC1, ABL1, ACAD8, ACAP1, ACAT1, ACAT2, ACLY, ACO2, ACYP1, ADA, ADAM15, ADAMDEC1, ADD3, ADNP2, ADPGK, AHCTF1, AIP, AKAP13, ALG8, ALOX5, AMMECR1, AMOTL2, ANAPC5, ANKRD49, ANXA2, AP1S1, APMAP, APOC1, APOC2, APP, APRT, ARCN1, AREL1, ARF4, ARFGEF1, ARFGEF2, ARHGAP25, ARHGDIA, ARHGEF11, ARHGEF12, ARL1, ARL2, ARPC1B, ARPC4, ASB6, ASF1A, ASPH, ATF5, ATMIN, ATP2B2, ATP2B4, ATP6V0C, ATP6V1D, ATR, ATRX, AVEN, BABAM2, BAD, BAG6, BAIAP2, BBLN, BCL7A, BCR, BICRAL, BLMH, BLTP2, BPGM, BRD1, BRMS1, BUB3, BZW1, C1D, C1orf35, C2CD3, CADM1, CALM1, CALM3, CAMSAP1, CAMSAP2, CAND1, CANX, CAPNS1, CAPZB, CCN1, CD200, CD37, CD40, CD59, CD74, CD79A, CD86, CD9, CD93, CDC23, CDC42EP2, CDC42EP4, CDK10, CDK13, CDK2AP2, CDR2, CEACAM3, CELF1, CEP57, CFAP298, CHMP2B, CHPF2, CIZ1, CLCN3, CLDN9, CLTB, CNOT2, COMT, COPS7B, COPS8, COQ9, CORO1B, COX10, COX6A2, CPT1A, CREBZF, CRISP3, CS, CSF3R, CTBP2, CTNNA1, CTSD, CTSL, CUL4B, CUL5, CUTC, DAPK2, DARS1, DBNDD1, DCAF7, DDB1, DDC, DDX11, DDX51, DERL2, DHRS3, DIPK1A, DLG1, DNAJB1, DNAJB4, DNAJC11, DNAJC8, DNM1, DNPH1, DOP1A, DUSP6, DUSP7, DVL2, EEF1E1, EFCAB14, EFEMP1, EFNA5, EFNB2, EGFL7, EHD1, EIF3H, ELMO1, EMC1, EML3, ENTPD7, ENTREP3, EPAS1, EPN3, ERCC1, ERGIC3, ESRP2, EWSR1, EXOC7, EXOSC5, EXT2, EZR, FAM53B, FAM8A1, FANCA, FARP1, FAS, FASTK, FBXO28, FBXO9, FBXW11, FDFT1, FECH, FGFR2, FGFR4, FIBP, FKBP14, FKBP1A, FLOT2, FMNL1, FOXD1, FRAT2, FRZB, FUT3, FUT6, FYB1, G6PD, GADD45B, GALK2, GALNT1, GALNT2, GALR3, GCH1, GCHFR, GDI1, GEMIN4, GGA2, GGT1, GGTLC1, GLS, GM2A, GNAI2, GNB1, GNL3L, GNPDA1, GOLIM4, GON4L, GPKOW, GPR107, GPR173, GPR37, GPS2, GPX1, GRB10, GRK6, GRSF1, GSTA4, GYG2, GZMB, H1-2, H2AX, H4C4, HAND2, HBE1, HCFC1, HDAC4, HDHD3, HERC1, HERC2, HERPUD1, HEY1, HIVEP2, HLA-DOB, HLA-DRB1, HMGXB4, HNRNPH2, HNRNPU, HOPX, HR, HSP90B1, HSPBAP1, HTATSF1, HUS1, ICAM1, ICMT, IDE, IDH3B, IDO1, IFI30, IFNAR1, IL17RB, IL2RG, IL4R, ING1, INPP5B, INPP5K, INTS6, INTS9, IPO7, IQGAP1, IRF1, ITGA7, ITGB4, JRKL, KAT2B, KDELR1, KDM3B, KDM4A, KHSRP, KIDINS220, KIFBP, KIR2DS5, KLHDC10, KLHL2, KLK12, KLRG1, KMT5A, KREMEN2, LAIR1, LAMP1, LARP1, LASP1, LCK, LDB1, LDHC, LGALS8, LGALS9, LIMD2, LIMK1, LITAF, LMNA, LMO3, LRP6, LRRC14, LRRC47, LSR, LSS, LST1, LTB, LYST, MACROH2A1, MAGT1, MALT1, MAML1, MAP3K6, MAP4K5, MAPK7, MAPK9, MAX, MBNL2, MCL1, MCMBP, MED13, MED22, MFNG, MGAT1, MGAT2, MGMT, MLEC, MLLT10, MMACHC, MMP14, MMS19, MRPL40, MRPS18B, MRPS31, MRPS34, MTF1, MTF2, MTMR2, MTREX, MVD, MXI1, MYCBP, MYCBP2, MYH10, MYH9, MYL12A, N4BP2L2, NACC2, NAGA, NAP1L1, NAPA, NCBP2, NCF4, NCOA3, NDUFS2, NEBL, NECAP2, NEK1, NELFA, NELFB, NEMP1, NF2, NFATC1, NFATC3, NFKBIA, NFRKB, NFYC, NIF3L1, NIPSNAP1, NLE1, NLRP2, NMD3, NOAZFP, NRBF2, NSFL1C, NUDT15, NUP58, NUP98, NXT2, OAS2, OAZ2, OAZ3, OGA, OPA1, ORC5, OXCT1, OXLD1, OXR1, P2RX5, PAK2, PANK2, PANX1, PATZ1, PCBP2, PCCB, PCMTD2, PDCD2, PDCD6IP, PDCL, PDE8A, PDHA1, PDLIM1, PDLIM5, PDSS2, PEA15, PHACTR4, PHF20, PHKA1, PHLPP1, PI4KA, PI4KB, PIEZO1, PIGC, PIGF, PIKFYVE, PIM1, PKP4, PLAGL2, PLPBP, PLSCR3, PLXNB3, PMPCA, PNMA1, PODXL, POLA2, POLB, POLR2C, PON2, POP5, POU5F1B, PPP1R10, PPP1R12A, PPP1R13B, PPP1R15A, PPP1R2, PPP1R3D, PPP1R7, PPP2R2A, PPP2R3A, PPP2R5B, PPP2R5D, PPP6C, PRDM10, PRIM1, PRKRIP1, PRORP, PRP4K, PRSS2, PSEN1, PSMD5, PTEN, PTGS1, PTP4A1, PTP4A2, PTPN11, PTPN21, PWP2, PXN, R3HDM4, RAB27A, RABGAP1L, RAC1, RAC2, RAD23A, RBBP6, RBFOX2, RBM10, RBM26, RBM39, RC3H2, RCC1, RDH11, RFX5, RHOC, RHOF, RIC8B, RIN2, RIN3, RIOK3, RNF167, RNH1, RPL17, RPL18, RPL23, RPL23A, RPL34, RPL4, RPL6, RPL7A, RPS15A, RPS2, RPS4X, RPS9, RRAGA, RRP9, RSBN1, RSL1D1, RUFY3, RYBP, RYR1, SAFB, SAP18, SART3, SBF1, SCARB1, SCARB2, SCD, SEC22A, SEC22B, SEC23IP, SEMA4A, SENP5, SERPINF1, SET, SETX, SF1, SGSM2, SH3BGRL, SH3BP2, SH3BP5, SH3GLB1, SKP1, SLA, SLC12A2, SLC16A3, SLC19A1, SLC25A11, SLC25A44, SLC25A46, SLC29A1, SLC35H1, SLC38A6, SLCO2B1, SMARCB1, SNAPC1, SNF8, SNX19, SNX27, SOCS7, SOS1, SOX21, SPAG4, SPOCK1, SPRY4, SPTB, SRP54, SRPK3, SRR, SRRM1, SRRM2, SRRT, SRSF11, SS18, SSBP2, SSBP3, SSH1, STAT5B, STK16, STK39, STX12, STX3, SUMO3, SZRD1, TADA3, TAF1B, TARBP1, TBCB, TBCE, TCAF1, TEAD4, TESK1, TFDP2, TGM2, THOC1, TIA1, TIMM44, TJAP1, TLN2, TMCC1, TMCO1, TMED9, TMEM187, TMEM243, TMEM259, TMEM260, TMX1, TNPO1, TOB2, TOMM20, TOP3A, TOR1A, TOR3A, TOX4, TP53, TPM1, TPMT, TRAF3, TRAK1, TRIB2, TRIL, TRIM32, TRIO, TRMT1, TRMT2B, TSPAN15, TTC3, TULP3, TWF2, TXNIP, TYROBP, UBA5, UBE2H, UBE2J1, UBE2W, UBE3B, UBL3, UBR2, UBXN7, UNC119, UNC45A, UQCC1, UQCRB, UQCRQ, URB1, UROS, USO1, USP14, USP2, USP7, UTP25, VAMP3, VCAN, VPS13B, VWF, WDFY3, WDR1, WDR48, WIPF2, WIPI2, WSB1, WWP2, XCL1, YAP1, YY1, ZBED4, ZC3H12A, ZFAND1, ZFAND3, ZFTA, ZFTRAF1, ZMYM2, ZNF134, ZNF140, ZNF184, ZNF200, ZNF395, ZNF419, ZNF428, ZNF574, ZNF593, ZNF654, ZNF787, ZNRD2, ZYX
Column: 12859_2017_1992_MOESM5_ESM.xlsx-Pairing_Gene-Unnamed_1
Caption: frequency of 743 (6.67%) genes that were identified as pairing genes for more than **5**  A Comprehensive investigation of pairing genes. This file contains full information of the pairing genes of super-delta, including the gene set enrichment results of the pairing gene list of the significant genes in Additional file 1. (XLSX 152 kb)

Genes (803): ABAT, ABHD2, ACAA1, ACAA2, ACOT9, ACOX2, ACP1, ACSL1, ACTR2, ACTR3, ADAM17, ADCY1, ADCY9, ADH5, ADIRF, ADM, AGFG1, AGO2, AGR2, AK2, AK4, AKAP9, AKR7A2, AKR7A3, ALDH3A2, ALDH5A1, AMD1, ANGEL2, ANKRA2, ANOS1, ANP32B, ANP32E, ANXA1, ANXA9, APH1A, AREG, ARL4C, ARNT2, ARPC4, ASAH1, ASAP2, ASF1A, ASPM, ASPN, ATAD2, ATF1, ATG13, ATG5, ATP5F1C, ATP5MC3, ATP8B1, AURKA, AZGP1, BBIP1, BCL2, BCL3, BHLHE40, BID, BIRC5, BMERB1, BNIP3, BOP1, BTBD3, BTG3, BTN3A2, BUB1, BUB1B, BZW2, C1S, C5orf15, C8orf33, CA12, CAAP1, CACNA1D, CACYBP, CALB2, CALCOCO2, CASD1, CAST, CBFB, CBR1, CBR3, CCDC91, CCNA2, CCNB1, CCNB1IP1, CCNB2, CCND1, CCNE2, CCNH, CD24, CD2AP, CD46, CD99, CDC123, CDC20, CDC25A, CDC25B, CDC45, CDC50B, CDCA3, CDCA8, CDK1, CDK16, CDK2AP1, CDK4, CDKN1A, CDKN2A, CDKN2C, CDKN3, CDT1, CDV3, CEBPB, CELSR1, CELSR2, CENPA, CENPE, CENPF, CENPN, CENPU, CEP170, CEP55, CFAP20, CHCHD3, CHD7, CHIC2, CHMP5, CHST15, CIRBP, CKLF, CKS1B, CKS2, CMC2, CNP, COL11A1, COL16A1, COL4A2, COL4A5, COMP, CORO1C, COX5B, CPB1, CPSF1, CRAT, CRYAB, CSAD, CSE1L, CSNK1G3, CSRP2, CST3, CSTB, CTPS1, CTSO, CTSV, CUL1, CX3CL1, CXCL14, CXCR4, CYB5R2, CYBRD1, CYP4B1, DAPK1, DBF4, DBI, DCLK1, DCPH1, DDIT4, DDX18, DDX21, DDX39A, DEK, DEPDC1, DEPP1, DERL1, DESI2, DHCR24, DHTKD1, DHX29, DKC1, DLGAP5, DMXL1, DNAJC1, DNAJC12, DNALI1, DONSON, DSCC1, DUS1L, E2F3, EAPP, EBNA1BP2, ECM1, EEF1A2, EFS, EHBP1, EIF1AX, EIF2S3, EIF4E, EIF4EBP1, EIF5B, ELAPOR1, ELF5, EMC8, EN1, ENPP1, ENPP4, ENY2, EPHB3, ERBB3, ERBB4, ERI3, ESR1, EVA1B, EVL, EXOSC4, EYA2, EZH2, FABP5, FABP7, FADS1, FAF1, FAH, FAM171A1, FAM234B, FANCL, FAT1, FBL, FBLN5, FBXO11, FEN1, FGFR3, FIRRM, FLNB, FN3KRP, FOXA1, FOXK2, FOXM1, FSCN1, FUT8, G0S2, G3BP2, GABRP, GALC, GAPDH, GAR1, GAS1, GAS6, GASK1B, GATA3, GDF15, GDI2, GGH, GINS1, GJA1, GLRX2, GLS, GLT8D1, GMNN, GMPR2, GMPS, GNAI3, GPAA1, GPM6B, GPN1, GPNMB, GPRC5A, GPRC5B, GPSM2, GREB1, GRN, GSTP1, GTPBP4, GTSE1, H2AC6, H2AZ1, H2BC21, H2BC5, H4C3, HADH, HAUS7, HDAC2, HDDC2, HDGF, HEATR1, HEBP1, HELLS, HEXIM1, HGD, HJURP, HK2, HLTF, HMGB2, HMGCS2, HNRNPD, HOXC6, HPCAL1, HPN, HPRT1, HS2ST1, HSD17B10, HSPA14, HSPB8, IBTK, ID2, IDH2, IER3, IFITM2, IFT88, IGF1R, IGFBP4, IKBKB, IL20RA, IL6ST, ILF2, IMP4, IMPA2, INAVA, IRF7, IRF9, IRS1, ISG20L2, ITGB1, ITGB1BP1, ITPR1, ITPRID2, IVNS1ABP, JCHAIN, JMJD6, JPT1, KAT6B, KCMF1, KCNK1, KCTD3, KDM4B, KIAA0040, KIF11, KIF14, KIF20A, KIF2A, KIF2C, KIF4A, KIF5C, KLF11, KLHDC2, KLHDC3, KPNA2, KRT18, KRT8, LAMB2, LAPTM4B, LARP4B, LBR, LDHB, LEF1, LGALS3BP, LGALS8, LIMCH1, LIMS1, LMNB2, LMO4, LOXL1, LPIN1, LPL, LRIG1, LRP2, LRPPRC, LRRC59, LRRC8B, LRRC8D, LSM1, LSM2, LSM7, LTBP1, LZTFL1, MACIR, MAD2L1, MAGED2, MAGOH, MAK16, MAN2B2, MAP4K4, MAP7, MAPT, MARCKS, MAST4, MCAM, MCCC2, MCM10, MCM2, MCM3, MCM4, MCM5, MCM6, MCM7, MCUB, MCUR1, MDFIC, ME1, MED13L, MEGF9, MELK, METTL5, MFAP3L, MFHAS1, MICAL1, MIS18A, MKI67, MKNK2, MLPH, MMD, MMP12, MMP7, MOAP1, MPC2, MPZL1, MREG, MRPL11, MRPL13, MRPL15, MRPL3, MRPL9, MRPS30, MRPS33, MRTFB, MSH2, MSH6, MSL2, MSN, MT1X, MTCL1, MTF2, MTHFD2, MTPAP, MTSS1, MTUS1, MUC1, MVP, MYBL1, MYO6, NAA15, NARF, NASP, NAT1, NBL1, NBR1, NCAPD2, NCAPD3, NCAPG, NCAPG2, NCK1, NCK2, NDC1, NDRG1, NDUFA6, NDUFB11, NDUFV1, NEDD4L, NEK4, NFIB, NFIL3, NME3, NME5, NPEPPS, NPM1, NPM3, NR2F6, NR4A2, NREP, NRIP1, NSD2, NT5DC2, NUCB2, NUDT21, NUDT3, NUMA1, NUP155, NUP205, NUP54, NUP85, NUP93, NUPR1, NUSAP1, NUTF2, NXN, OAT, OCEL1, ODC1, OSBPL1A, P2RX4, P4HTM, PABPC4, PAICS, PAPOLA, PAPSS1, PARD3, PAWR, PBK, PBX3, PCDHB3, PCNA, PDE9A, PDHA1, PDHB, PDIA6, PDSS1, PDZK1, PEX11A, PEX13, PFDN4, PFKP, PFN1, PFN2, PGGHG, PGK1, PGM1, PHACTR2, PHGDH, PIMREG, PIP, PITRM1, PLA2G4C, PLAAT4, PLAT, PLCG2, PLCXD1, PLGRKT, PLIN2, PLOD2, PLS3, PLXNA1, PMP22, PNP, POLI, POLR2D, POR, POT1, PPA2, PPAT, PPIH, PPM1G, PPM1H, PPP1R14B, PPP1R2, PPP2R5C, PQBP1, PRC1, PRDX1, PRDX4, PRKD3, PRKDC, PRKX, PRLR, PROM1, PRPF3, PRPS2, PRSS23, PSD3, PSMA7, PSMB2, PSMB4, PSMD12, PSMD7, PSME4, PSMG1, PSRC1, PTDSS1, PTGER3, PTK2, PTP4A2, PTPRN2, PTTG1, PUF60, PUS1, PYROXD1, QDPR, QPRT, R3HDM1, RAB31, RAB40B, RAB9A, RABEP1, RAD51AP1, RAD54L, RAMP3, RAN, RANBP1, RANBP2, RAP2A, RAP2B, RARRES1, RASA1, RB1, RBBP8, RBM15, RBM8A, RBMS1, RECQL, REEP5, RET, RETREG1, RFC2, RFC3, RFC4, RGS10, RHEB, RIT1, RMND1, RNASE4, RNF114, ROPN1B, RPA1, RPIA, RPN1, RPS27L, RRAS2, RRBP1, RRM2, RSU1, RTL8A, RTN1, S100A11, S100A7, S100A8, S100A9, SAE1, SAP18, SAP30, SAP30BP, SAR1A, SC5D, SCCPDH, SCML1, SCNN1A, SCPEP1, SCUBE2, SDC1, SEC63, SEMA3C, SEMA4C, SEPHS1, SERBP1, SERPINA1, SERPINA5, SERPINB1, SERPINE2, SERPINI1, SERTAD2, SF3B3, SFRP1, SIDT1, SIGIRR, SKP1, SKP2, SLC16A1, SLC1A1, SLC22A5, SLC25A5, SLC39A4, SLC39A6, SLC43A3, SLC44A4, SLC4A7, SLC52A2, SLC5A3, SLC5A6, SLC7A8, SLC9A6, SMC1A, SMCO4, SMURF2, SMYD2, SNRPA1, SNRPD1, SNRPG, SNX1, SNX3, SNX7, SOCS2, SORT1, SOX11, SPAG9, SPTBN1, SQLE, SREBF1, SRP72, SRPK1, SRPRB, SRSF3, SRSF6, SRSF7, SSB, SSBP1, SSRP1, STC2, STEAP3, STIL, STK38, STMN1, STOM, SULF1, SUMO2, SUMO3, SUSD6, SYBU, SYNCRIP, SYNM, TACC3, TAF2, TAGLN2, TBC1D1, TBC1D9, TBX3, TCEA2, TCEAL1, TCEAL4, TESMIN, TF, TFAM, TFDP1, TFDP2, TFF1, TFRC, THBS1, TIMP1, TLE1, TMBIM4, TMBIM6, TMC5, TMED7, TMEM123, TMEM131L, TMEM158, TMEM185B, TMEM45A, TMEM97, TMF1, TMPO, TMSB10, TMSB15A, TMSB15B, TNFSF10, TNNT1, TOGARAM1, TOP2A, TOPBP1, TPGS2, TPI1, TPP1, TPX2, TRAF5, TRIM2, TRIM37, TRIP13, TSC22D2, TSN, TSPAN1, TSPAN31, TSPYL5, TTK, TTLL4, TUBB, TUBB6, TUBG1, TYMS, U2AF1, U2SURP, UBE2B, UBE2C, UBE2D3, UBE2E3, UBE2I, UBE2S, UCK2, UGCG, UGP2, UMPS, UQCRH, USP1, USP34, USP9X, UTP14C, UXS1, VAV3, VEGFA, VEZF1, VIM, VPS45, VPS72, VRK1, VWA5A, WDR45B, WSB2, XBP1, YBX1, YWHAQ, YWHAZ, ZCCHC10, ZNF22, ZNF232, ZNF281, ZNF292, ZNF302, ZNHIT6, ZWINT
Column: 12859_2017_1992_MOESM2_ESM.xlsx-global-Gene_symbol
Caption: A t-test with Welch approximation [**2**]  Full significant gene lists. This file lists all the significant genes detected by all five methods, each list in a separate worksheet. (XLSX 223 kb)

Paper: PMC5740711 (part 1 of 2)
